Paper: PMC12821552
Source: Rummagene, which extracts columns of genes from supplementary tables. Genes are given as human symbols even where the study used another organism, and not in the table's order.

Column: CPDD-15-0.nxml-Table_4-Metabolic_Enzyme
Genes (5): CYP3A4 CYP2D6 CYP2C19 CYP1A2 CYP2C9
